Gene lists read by software from the paper's tables and supplementary files (Rummagene). Names were converted to human gene symbols, whatever the organism studied; row order is not kept.

Genes (60): AHR, AR, ARNT, CREB1, CTCF, CTNNB1, DROSHA, EGR1, ELF3, ELK3, ERAL1, ERG, ESR1, ESR2, EWSR1, EZH2, FOXA1, FOXA2, FOXM1, GATA1, GATA2, GBX2, HNF4A, KDM2B, KLF4, KLF5, KLF6, MITF, MYCN, NCOR1, NCOR2, NFYA, NFYB, NR3C1, PIAS1, POU5F1, PPARA, PPARD, PRDM14, RELA, RUNX2, SMAD3, SMAD4, SMC4, SPI1, STAG1, STAT3, TCF21, TCF3, TCF4, TFAP2C, TOP2B, TP53, TP63, TRIM28, VDR, WDR5, WT1, ZMYND8, ZNF217
Column: 41398_2017_63_MOESM1_ESM.docx-3-Transcription_Factor
Caption: cohort22. Two PCs best described the population structure within this cohort (see Supplemental Figure **S1**)  Supplementary Tables and Figures

Genes (28): DLX5, ESR1, ETS1, FOXA2, FOXP2, GATA4, GLI1, GLI3, HNF4A, HOXA2, LHX2, MEIS2, NANOG, NKX3-2, NR3C1, ONECUT2, PGR, POU5F1, RARA, RUNX2, RXRA, SMAD1, SP1, STAT3, TAL1, TCF7L2, TFAP2A, ZBTB20
Column: 41398_2017_63_MOESM1_ESM.docx-4-Gene_ID
Caption: cohort22. Two PCs best described the population structure within this cohort (see Supplemental Figure **S1**)  Supplementary Tables and Figures

Genes (17): DLX5, ETS1, FOXP2, HOXA2, LHX2, MEIS2, NANOG, NKX3-2, ONECUT2, RARA, RUNX2, RXRA, SMAD1, SP1, STAT3, TAL1, ZBTB20
Column: 41398_2017_63_MOESM1_ESM.docx-4-Transcription_factor
Caption: cohort22. Two PCs best described the population structure within this cohort (see Supplemental Figure **S1**)  Supplementary Tables and Figures

Paper: PMC5802588
